Gene lists read by software from the paper's tables and supplementary files (Rummagene). Names were converted to human gene symbols, whatever the organism studied; row order is not kept.

Genes (96): MED4, NTRK1, KRT19, TMEM147, HTT, CEP70, CEP63, EXOC4, IMMP1L, HOOK3, HAUS6, HAUS1, DCTN2, ESR2, RAB5C, CDC16, CEP89, PSMG1, CEP162, VCL, KIAA0753, UBR5, NDOR1, DCTN1, HAUS3, CEP44, KIF20A, RGS2, NUMA1, NINL, HOOK1, PTBP1, MYBPC2, SASS6, NIN, MKI67, SPICE1, RFXANK, TUBG1, BICD1, CEP128, ANAPC2, GSK3B, CNTRL, PCM1, CCAR2, ODF2, KRT18, KRT8, KIF14, NDC80, H2BC26, BCAR1, CEP250, CCDC8, XPO1, ILK, CENPO, MORC2, TMOD4, LRIF1, RAB4B, HAUS4, HSPA8, ZBTB35, EGLN3, CENPI, CNKSR1, CENPP, CFAP263, CRYL1, MIB1, CENPK, KIF18A, ZNF672, SYCE3, HAUS5, POLR2C, POC5, APC2, CHTF18, NUDT19, PLEKHA4, SNRPF, HAUS2, OFD1, TRIM66, CKAP2L, CENPU, LMNA, HAUS7, YAE1, CEP120, HAUS8, IL17RA, USP43
Column: Table_3.xlsx-Sheet1-The_100_genes_directly_interacting_with_HAUS5
Caption: Among the 100 genes directly interacting with HAUS5( **Supplementary Table 3**)  Click here for additional data file

Paper: PMC8913513
